Paper: PMC3640917
Source: Rummagene, which extracts columns of genes from supplementary tables. Genes are given as human symbols even where the study used another organism, and not in the table's order.

Column: 1471-2164-14-230.nxml--Gene_symbol
Caption: microarray data based on the analyses performed in the current study. Ten of the 1**2**  Comparison of fold-changes in gene expression based on RNA-seq, microarray and real time qRT-PCR resultsCCL4CCL5CCL20CD40CFBCXCL2IL15IL1BIL6IRF1NFKB2TNFAREGBFOSPIK3IP1SPRY2
Genes (16): AREG, CCL20, CCL4, CCL5, CD40, CFB, CXCL2, FOS, IL15, IL1B, IL6, IRF1, NFKB2, PIK3IP1, SPRY2, TNF

Column: 1471-2164-14-230-S11.xlsx-Sheet1-Unnamed_1
Caption: in the infected MDM relative to the control MDM (FDR ≤ 0.05; Additional file **11**)  Additional file 11: Table S8The list of all significant differentially expressed genes detected following M. bovis infection based on microarray data. For each differentially expressed gene is shown its gene name, log2 fold-change, P-value, adjusted P-value (Benjamini-Hochberg correction), description and Ensembl gene ID. The biomaRt package and the B. taurus reference genome were used to obtain gene names and gene descriptions. Genes without names or descriptions are stated here as “not available”  Click here for file
Genes (1901): A2M, AACS, AASDHPPT, ABAT, ABCA3, ABCA5, ABCB8, ABCD3, ABCD4, ABHD17B, ABHD2, ABHD4, ABITRAM, ABO, ABTB1, ABTB2, ACAD9, ACER3, ACP1, ACP2, ACP6, ACSF3, ACSL3, ACSL5, ACSL6, ACSM3, ACTB, ACTG1, ACTN4, ACTR10, ACTR3, ACYP2, ADA, ADAM19, ADAR, ADD1, ADD3, ADIPOR1, ADO, ADORA2B, ADPGK, ADRB2, ADRM1, AFF1, AFG2B, AGFG2, AGMAT, AGO1, AGO4, AGPAT3, AGRN, AGTRAP, AHCY, AHCYL1, AHNAK, AIF1, AIFM2, AK2, AK3, AKIP1, AKR1A1, AKR7A2, AKT2, ALAD, ALCAM, ALDH18A1, ALDH1A1, ALDH3A2, ALDH3B1, ALDH4A1, ALG1, ALG10, ALG5, ALG6, ALG8, ALOX5AP, ALPK1, ALS2CL, AMACR, AMBRA1, AMD1, ANAPC11, ANAPC4, ANGPTL4, ANKH, ANKIB1, ANKRD12, ANKRD22, ANKRD40, ANO10, ANP32B, ANTKMT, ANXA1, ANXA11, ANXA3, ANXA5, AOAH, AP3M1, APC, APEX1, APEX2, APLP2, APOBEC3A, APOLD1, APOM, APRT, ARAP1, ARCN1, AREG, ARF4, ARG2, ARHGAP12, ARHGAP15, ARHGAP17, ARHGAP21, ARHGAP27, ARHGAP9, ARHGEF11, ARHGEF6, ARID5A, ARL2BP, ARL3, ARL6, ARL6IP4, ARL6IP5, ARL8B, ARMC1, ARMC8, ARRB1, ARRDC4, ARV1, ASAP2, ASB8, ASCL2, ASF1A, ASGR2, ASL, ASNSD1, ATAD1, ATAD2, ATE1, ATF1, ATF4, ATF7, ATF7IP, ATL3, ATOSA, ATP11B, ATP13A4, ATP2B1, ATP5IF1, ATP5MJ, ATP6V0A2, ATP6V0D1, ATP6V1C1, ATXN10, ATXN3, ATXN7L1, AUTS2, AVPI1, AZI2, AZIN1, B3GALNT2, B3GNT2, B4GALT1, B4GALT6, B4GALT7, B9D1, BACE1, BAIAP2, BAK1, BAZ1B, BAZ2A, BAZ2B, BBS4, BBS7, BCAT2, BCL10, BCL2A1, BCL2L12, BCL2L14, BCL2L2, BCL3, BCL6, BCL9L, BCO2, BCOR, BFAR, BIN1, BIRC3, BLOC1S1, BLOC1S2, BLOC1S5, BPNT1, BPNT2, BRAP, BRCA1, BRD4, BRD8, BRI3, BRMS1L, BTBD10, BTBD6, BTD, BTF3L4, BTG3, BUB1B, BUB3, BUD23, C15orf61, C1QB, C1R, C1orf216, C3, C5AR2, C9orf40, CA2, CAB39, CACYBP, CADM1, CALCOCO1, CALCOCO2, CALHM6, CALML4, CALR, CALU, CAMK1D, CAMSAP1, CANT1, CAPG, CAPN2, CAPN7, CARMIL1, CASD1, CASK, CASP2, CAT, CBR1, CBR3, CBS, CBY1, CCAR1, CCDC32, CCDC43, CCDC59, CCDC6, CCDC66, CCDC69, CCDC80, CCDC85B, CCDC88A, CCDC88C, CCDC92, CCL20, CCL22, CCL3, CCL4, CCL5, CCL8, CCNC, CCND3, CCNE2, CCNG2, CCNH, CCNI, CCNY, CCR5, CCSAP, CCT3, CD180, CD209, CD320, CD33, CD36, CD38, CD40, CD48, CD53, CD69, CD72, CD81, CDADC1, CDC123, CDC16, CDC23, CDC42EP4, CDCA4, CDK10, CDK2, CDK2AP1, CDKN2AIP, CDR2, CDS2, CDV3, CELSR2, CENPI, CEP290, CEP350, CEP43, CERS5, CFAP418, CFAP97, CFB, CFI, CGREF1, CHD1L, CHD3, CHEK1, CHI3L1, CHIC2, CHID1, CHMP5, CHST14, CHURC1, CIAO1, CIBAR1, CIITA, CISD1, CIZ1, CKAP5, CKS2, CLCN7, CLEC4E, CLEC4F, CLEC6A, CLIC2, CLINT1, CLIP1, CLN3, CLNS1A, CLPX, CLSTN1, CMBL, CMPK1, CMTR1, CMTR2, CNIH1, CNOT1, CNOT4, CNOT9, CNP, CNST, COA5, COA7, COG6, COMMD10, COMMD3, COMT, COPS6, COQ10A, COQ8A, CORO1A, COX7A1, COXFA4, CPD, CPEB4, CPNE3, CPNE9, CPOX, CPPED1, CPSF2, CPT1A, CRCP, CRTAM, CRTC3, CRY1, CRYZ, CSDE1, CSNK1A1, CSNK1G2, CSTF2, CSTF3, CTC1, CTDSP2, CTDSPL, CTNNA1, CTPS2, CTSC, CTSH, CTSK, CTSZ, CUL4B, CUL5, CXCL10, CXCL11, CXCL16, CXCL2, CXCL3, CXXC5, CYB561A3, CYBA, CYFIP1, CYFIP2, CYLD, CYP2S1, CYP2U1, CYP4V2, DAP, DARS2, DAXX, DCAF5, DCP1B, DDB1, DDHD1, DDHD2, DDIT3, DDX1, DDX19B, DDX27, DEF6, DEFB4A, DENND1A, DENND1C, DENND4A, DESI1, DEXI, DFFB, DGKA, DHRS3, DHX15, DHX58, DHX9, DLAT, DNAAF5, DNAH11, DNAJB1, DNAJB12, DNAJB2, DNAJC10, DNAJC14, DNAJC18, DNASE1, DNASE1L1, DNM1, DNMT1, DNPEP, DNPH1, DOLK, DOP1A, DPH3, DPM3, DRC8, DSTN, DTNB, DTNBP1, DTWD1, DTX2, DTX3L, DUSP16, DUSP7, DUT, DYM, DYNC1H1, DYNC2LI1, DYNLT3, DYRK2, EAF1, EBAG9, EBI3, EBPL, ECI1, ECPAS, EDEM2, EDEM3, EDF1, EEF1B2, EEF1D, EEF1G, EEF2KMT, EGR1, EHD4, EHMT2, EIF1AX, EIF2AK2, EIF2AK3, EIF2AK4, EIF2B1, EIF2B2, EIF2B3, EIF2S2, EIF2S3, EIF3D, EIF3I, EIF3J, EIF3K, EIF6, ELAVL1, ELF2, ELF4, ELMO2, ELMOD2, ELMOD3, ELN, ELOVL4, ELP1, ELP2, ELP5, EMC1, EMC2, EMC3, EMC4, EMD, EMG1, EMP3, ENDOG, ENO3, EOGT, EPC2, EPRS1, EPSTI1, ERAP2, ERI2, ERMP1, ERRFI1, ESRP2, ESS2, ESYT1, ETFA, ETFRF1, EVL, EXOC3, EXOSC5, EZH2, F3, F5, FABP3, FABP4, FADD, FAH, FAM111B, FAM162A, FAM168B, FAM185A, FAM204A, FAM20C, FAM3B, FAM3C, FAR1, FASN, FBRS, FBXL14, FBXL5, FBXO3, FBXO33, FBXO7, FCF1, FCGR3A, FCHSD1, FCHSD2, FDX1, FECH, FERMT2, FGD1, FGD2, FGD3, FGD4, FGR, FHL3, FICD, FIG4, FIP1L1, FIS1, FITM2, FKBP11, FKBP14, FKBP15, FKBP1A, FKBP3, FKRP, FMNL3, FMR1, FNBP1, FNDC3A, FNTB, FOLH1, FOLR1, FOS, FOSL1, FOXF1, FOXJ2, FOXK2, FOXS1, FSCN1, FUNDC1, FUNDC2, FUT4, FUZ, FYN, FZD1, FZD3, GAB1, GABARAPL1, GALK2, GALNT1, GAR1, GART, GBA1, GBF1, GBP4, GBP5, GCA, GCHFR, GCN1, GDAP2, GDE1, GDPD1, GEMIN6, GET1, GFM2, GFRA2, GGA3, GGH, GGPS1, GINS2, GKAP1, GLB1, GLB1L, GLG1, GLIPR2, GLRX, GLRX3, GLTP, GLUD1, GMEB2, GMFB, GMNN, GMPS, GNA15, GNG11, GNG2, GNLY, GNPDA1, GNPDA2, GOLGA3, GOLM1, GOSR1, GOSR2, GOT2, GPAM, GPD1L, GPD2, GPR171, GPR65, GPSM1, GPSM2, GPX7, GRAMD1A, GRAMD1C, GRAP, GRINA, GRIPAP1, GRK5, GRK6, GSAP, GSDMD, GSK3A, GSS, GTF2H1, GTF2H2, GTPBP1, GTPBP10, GUK1, GYG1, GYG2, GYPC, H1-0, H2AZ2, HACD1, HACD2, HADHB, HAPSTR1, HAT1, HAUS2, HAX1, HBS1L, HCK, HCRTR1, HDAC3, HDAC5, HDAC7, HDGF, HEBP1, HERC5, HERC6, HEXB, HGF, HHEX, HIP1, HIRIP3, HLA-DMA, HLA-DMB, HLA-DOA, HLCS, HM13, HMBOX1, HMG20B, HMGA1, HMGB1, HMGB2, HMGCR, HNRNPH2, HNRNPR, HP, HPS5, HPS6, HPSE, HSBP1, HSD17B10, HSD17B11, HSD17B4, HSD17B8, HSPA14, HSPB1, HYI, IAH1, ICAM1, ICAM2, ICAM3, ID3, IDH3A, IDO1, IER3, IER3IP1, IFFO1, IFI27, IFI30, IFI35, IFI44, IFI44L, IFI6, IFIH1, IFIT2, IFIT5, IFITM2, IFITM3, IFNAR2, IFNG, IFT122, IFT22, IFT38, IFT52, IGIP, IKBKE, IL10, IL18, IL18BP, IL1A, IL1B, IL1RN, IL27RA, IL2RG, IL4R, IL6, IL6ST, ILF2, IMMP1L, IMPA1, IMPA2, IMPDH2, INO80E, INPP5B, INSIG2, INTS1, INTS4, INTS6L, INTS8, IP6K1, IP6K2, IPO5, IPO8, IRAG2, IRF1, IRF2, IRF3, IRF7, IRF9, IRS1, ISCA1, ISG15, ISG20, ISOC1, ITGA6, ITGAE, ITGAV, ITGB1, ITGB5, ITM2B, IVNS1ABP, JADE1, JAK3, JKAMP, JOSD1, JPH1, KANSL2, KANSL3, KAT5, KCNN4, KCTD20, KCTD3, KCTD6, KDELR2, KDELR3, KDM2A, KDSR, KEAP1, KHNYN, KIAA0232, KIF3A, KIF3C, KLF10, KLHL21, KLHL27, KLHL9, KLK1, KPNA3, KRIT1, KRT10, KRT79, KRTCAP2, L2HGDH, LACTB2, LAMB1, LAMTOR2, LANCL1, LAP3, LAPTM4B, LARP7, LARS1, LAT, LCAT, LCMT1, LCP1, LDAF1, LDHB, LEMD2, LENG1, LEPROT, LETM1, LGALS3BP, LGALSL, LHPP, LIG4, LIMA1, LIN7B, LIPT1, LIX1L, LMBR1, LMNB1, LMO2, LNPK, LONP2, LONRF3, LPAR2, LPAR5, LPCAT1, LPCAT3, LPIN2, LPL, LRP10, LRP12, LRRC28, LRRC69, LRRC71, LRRC8D, LRRFIP1, LSM3, LTA4H, LTV1, LYN, LYSMD1, MAD2L2, MAGED2, MAGI3, MAGOHB, MALT1, MAP1LC3A, MAP2K1, MAP2K2, MAP3K14, MAP3K8, MAPKAPK2, MAPKAPK3, MAPKBP1, MARCKSL1, MATK, MATR3, MAX, MBD1, MBLAC1, MBLAC2, MBOAT1, MBP, MBTPS1, MBTPS2, MCEE, MCF2L, MCM2, MCM3, MCM3AP, MCM4, MCM6, MCOLN2, MCRS1, MCUR1, MDC1, MDFIC, MDN1, MEA1, MECP2, MED11, MED14, MED15, MED17, MED8, METTL14, METTL18, METTL5, MEX3C, MFGE8, MFN1, MFSD1, MGRN1, MGST3, MICAL2, MID1IP1, MIEN1, MINDY2, MIS12, MKRN1, MMP14, MMP19, MNAT1, MOB3A, MOB3B, MOB3C, MOCOS, MORC3, MORF4L2, MORN4, MOSPD1, MOV10, MPC1, MPHOSPH8, MPP1, MPV17, MPV17L2, MR1, MRAS, MRPL14, MRPL18, MRPL2, MRPL24, MRPL30, MRPL34, MRPL38, MRPL44, MRPS10, MRPS14, MRPS15, MRPS17, MRPS25, MRPS30, MRPS34, MRS2, MSH2, MT1A, MTARC1, MTERF3, MTFP1, MTFR1L, MTHFD1L, MTHFD2, MTMR10, MTMR4, MTMR9, MVD, MVP, MX2, MYADM, MYBPH, MYC, MYCBP2, MYH14, MYL11, MYO18A, MYO1E, MYO5C, N4BP1, NAA15, NAA20, NAB2, NAMPT, NANS, NAP1L1, NARS1, NAXD, NBEAL1, NBN, NBR1, NCAPD3, NCDN, NCEH1, NCF1, NCF4, NCK1, NCK2, NCOA1, NCSTN, NDUFB1, NDUFB10, NDUFB6, NDUFV3, NECTIN2, NEDD1, NEDD4L, NEDD9, NEK6, NENF, NET1, NFAM1, NFKB1, NFKB2, NFKBIB, NFKBID, NFKBIE, NFS1, NGRN, NHERF1, NHP2, NIBAN1, NIBAN2, NIFK, NIPSNAP1, NIPSNAP2, NIPSNAP3A, NIT2, NKD2, NKIRAS2, NKRF, NLRC5, NMB, NMD3, NMI, NMRAL1, NMT1, NNT, NOL3, NOP10, NOP56, NOS1AP, NOSIP, NOTCH3, NOTCH4, NPEPPS, NPM3, NR1H3, NR2F6, NR4A1, NR4A2, NRAS, NRBP2, NRM, NSD1, NSF, NSFL1C, NSL1, NSMAF, NSMCE2, NT5C, NUAK1, NUB1, NUCLEOLIN, NUDC, NUDT14, NUDT9, NUP107, NUP160, NUP43, NUP58, NUP98, NUPR1, NXPE3, NXT1, OAT, OBI1, OCIAD1, ODC1, ODF2, OGFR, OLA1, OLFML3, OLR1, OPTN, ORAI3, ORC4, ORC6, OSBPL8, OSBPL9, OSGEP, OSGIN1, OTUD4, OTUD5, OXA1L, OXSR1, P2RX4, P2RY1, P2RY13, P4HA2, P4HB, PABIR2, PABPC4, PACSIN2, PAIP2, PALM2AKAP2, PANK1, PANX1, PAPSS1, PARM1, PARN, PARP10, PARP11, PARP12, PARP14, PARP16, PARP2, PARP3, PARP8, PARP9, PARVB, PAX8, PBX2, PCBD1, PCCB, PCMT1, PCMTD2, PCNA, PCNX4, PCYOX1L, PDCD2L, PDCD5, PDE12, PDE4B, PDE6D, PDE8B, PDE9A, PDHA1, PDK2, PDP1, PDP2, PDSS2, PDXK, PECAM1, PER1, PEX11G, PEX14, PFKFB1, PGA5, PGAM1, PGAM5, PGAP2, PGD, PGPEP1, PGRMC1, PGS1, PHACTR4, PHC1, PHC2, PHETA1, PHETA2, PHF10, PHF13, PHF20, PHKB, PHOSPHO2, PHTF1, PIAS1, PIAS2, PIGC, PIGH, PIGU, PIGW, PIK3AP1, PIK3R5, PIK3R6, PIM3, PIN4, PINK1, PIP4K2A, PIR, PITPNA, PKIG, PKLR, PLA2R1, PLAAT3, PLAC8, PLAUR, PLBD1, PLCD1, PLCG2, PLEKHA4, PLEKHG2, PLEKHJ1, PLEKHM2, PLIN2, PLK3, PLOD2, PLOD3, PLPBP, PLPP1, PLPP2, PLSCR2, PLSCR3, PLSCR4, PLTP, PMEPA1, PML, PMM1, PMPCB, PNPO, PNPT1, POFUT3, POLD2, POLD4, POLE3, POLR1C, POLR2E, POLR2K, POLR3A, POLR3B, POLR3GL, POMGNT1, PON2, POP5, POP7, PPARG, PPFIBP1, PPIG, PPM1M, PPP1CB, PPP1R13L, PPP1R3C, PPP1R3E, PPP1R7, PPP2CB, PPP2R1A, PPP2R1B, PPP2R2A, PPP2R3C, PPP2R5D, PPP3CC, PRAF2, PRCC, PRCP, PRDM1, PRDX1, PRDX3, PRELID3B, PREP, PRF1, PRICKLE3, PRKACB, PRKAG2, PRKAR1A, PRKAR2B, PRKCB, PRKCSH, PRKD3, PRMT3, PRMT5, PRNP, PROS1, PRPF4, PRPF6, PRPS1, PRRG2, PRXL2B, PSEN1, PSEN2, PSMA5, PSMB10, PSMB2, PSMB4, PSMB8, PSMB9, PSMC3, PSMC5, PSMD11, PSME1, PSME2, PSME3IP1, PSMF1, PSPC1, PSTK, PSTPIP2, PTER, PTGER4, PTGR2, PTGR3, PTP4A1, PTPA, PTPMT1, PTPN1, PTPN12, PTPN2, PTPRE, PUS7, PWP1, PWP2, PYCR2, QPCT, QPCTL, QPRT, R3HCC1L, RAB12, RAB26, RAB27A, RAB3D, RAB7B, RABGEF1, RACGAP1, RAD21, RAD50, RALGAPA1, RALGAPB, RALGDS, RANBP1, RANBP6, RANBP9, RAP1A, RAPGEF3, RAPGEF6, RARA, RARS2, RASA1, RASSF1, RASSF4, RASSF5, RBBP6, RBBP7, RBBP8, RBM12, RBM26, RBM43, RBM7, RBMX, RBPJ, RBX1, RCAN1, RCAN3, RCC1, RCE1, RCL1, RCN1, RCOR3, REEP5, RELB, RELCH, RELL1, RENBP, RETN, RETREG2, REXO2, RFC2, RFC4, RFLNB, RFTN1, RGMB, RGS1, RGS2, RHBDD1, RHBDD3, RHOB, RHOU, RICTOR, RIGI, RILPL2, RIPK1, RIPK2, RIPK3, RMI2, RMND1, RMND5A, RMND5B, RNASEH2B, RNF10, RNF103, RNF11, RNF111, RNF114, RNF135, RNF144B, RNF145, RNF157, RNF166, RNF170, RNF181, RNF19A, RNF19B, RNF215, RNF31, RNF7, RNFT1, RNPEP, RP2, RPA3, RPGRIP1, RPIA, RPL13, RPL15, RPL18A, RPL39, RPL7L1, RPRD1A, RPS5, RPUSD2, RRAGB, RRAS, RRAS2, RRBP1, RREB1, RRM1, RRM2, RRN3, RRP36, RRP7A, RSAD2, RSL24D1, RSPH3, RTN3, RTN4IP1, RTP4, RTTN, RUSC2, RWDD3, RXYLT1, S100A8, S100A9, S1PR2, SACK1H, SACM1L, SACS, SAMD9, SAP130, SARNP, SARS2, SASH1, SAT1, SAT2, SBNO2, SC5D, SCAMP3, SCAMP5, SCARB2, SCARF1, SCLY, SCO1, SCOC, SDC3, SDC4, SDHAF2, SDHAF3, SEC22A, SEC23A, SEC24D, SEC63, SECTM1, SEH1L, SELL, SEPTIN5, SEPTIN6, SEPTIN9, SERINC3, SERPINB1, SERPINB6, SERPINI1, SESN2, SET, SFR1, SFXN2, SFXN3, SGCA, SGCB, SGO2, SH3BP5L, SH3D19, SH3GLB2, SH3YL1, SHBG, SHISA5, SHTN1, SIAE, SIGLEC1, SIGLEC10, SIK3, SIKE1, SIPA1L1, SIRT1, SIRT5, SKA2, SKA3, SKIL, SLA2, SLAIN1, SLAMF8, SLC10A3, SLC11A2, SLC17A9, SLC18A2, SLC1A5, SLC20A2, SLC22A5, SLC25A14, SLC25A15, SLC25A19, SLC25A24, SLC25A25, SLC25A28, SLC25A38, SLC25A4, SLC25A46, SLC2A6, SLC30A1, SLC30A4, SLC35E1, SLC35E2B, SLC35F5, SLC39A1, SLC39A9, SLC3A2, SLC44A2, SLC46A1, SLC46A2, SLC46A3, SLC66A1, SLC66A3, SLC68A1, SLC6A6, SLC7A7, SLC9A6, SLC9A8, SLF1, SLU7, SMAGP, SMARCA5, SMC2, SMC3, SMCO4, SMUG1, SMURF2, SNAP29, SNAPC5, SND1, SNN, SNRNP25, SNRNP35, SNTB2, SNU13, SNX1, SNX10, SNX6, SOCS1, SOCS2, SOD2, SORD, SP140L, SPIN2A, SPOCK2, SPOPL, SPOUT1, SPPL2A, SPRY1, SPRY2, SPRYD7, SPTLC1, SPTLC2, SQOR, SRD5A1, SRGAP2, SRI, SRL, SRP9, SRSF6, SSB, SSR1, SSX2IP, ST13, ST3GAL5, ST3GAL6, STAG2, STAR, STARD13, STARD3, STAT1, STAT2, STAT3, STAT5B, STEAP3, STK10, STK16, STK17A, STK38L, STK4, STMN1, STMP1, STN1, STT3A, STT3B, STX5, STX8, STXBP5, STXBP6, SUB1, SUCO, SUPV3L1, SVBP, SWT1, SYK, SYNCRIP, SYNE2, SYNGR2, SYNJ1, SYNRG, SYS1, SYT11, TAB2, TACC3, TACR2, TAF11, TAF2, TAF3, TAF7, TAF9B, TAMM41, TANK, TAP1, TAPBP, TAPBPL, TARS1, TATDN2, TAX1BP1, TBC1D14, TBC1D17, TBC1D20, TBC1D2B, TBC1D8, TBCCD1, TCEANC2, TCF20, TCF7L2, TCOF1, TCP11L2, TDRD7, TENT2, TENT4B, TENT5B, TERF1, TERF2IP, TES, TESK1, TEX261, TFCP2, TFDP1, TFDP2, TFPI2, TFRC, TGFBR3, TGOLN2, THAP4, THAP7, THBD, THEM4, THEMIS2, THYN1, TICAM2, TIFA, TIGD2, TIMD4, TIMM17B, TIMP1, TINAGL1, TIPIN, TKT, TLE4, TLK2, TM6SF2, TM7SF3, TM9SF3, TMBIM1, TMED4, TMED5, TMED6, TMEM106A, TMEM126A, TMEM127, TMEM128, TMEM131L, TMEM140, TMEM143, TMEM161B, TMEM165, TMEM167A, TMEM168, TMEM179B, TMEM181, TMEM185A, TMEM205, TMEM209, TMEM218, TMEM230, TMEM38B, TMEM41B, TMEM43, TMEM45A, TMEM68, TMEM70, TMEM79, TMEM97, TMX3, TMX4, TNF, TNFSF10, TNFSF13B, TOE1, TOMM20, TOMM5, TOR1B, TOR2A, TOR3A, TP53, TPD52L2, TPI1, TPMT, TPP2, TPPP, TPRG1L, TPST2, TRA2A, TRABD, TRADD, TRAF1, TRAF7, TRANK1, TRAPPC1, TRDMT1, TREX1, TRIM2, TRIM21, TRIM25, TRIM26, TRIM32, TRIM35, TRIM38, TRIM6, TRMT13, TRMU, TRPM2, TRPV2, TRRAP, TSEN15, TSEN54, TSHZ1, TSLIG3A, TSPAN13, TSPAN3, TSPO, TSPYL2, TSPYL4, TSPYL5, TTC3, TTF1, TTYH2, TUBB3, TUBB6, TUBGCP3, TUSC1, TUT7, TVP23A, TXNL4B, TYMS, TYRO3, UBA2, UBA7, UBALD2, UBAP2L, UBE2J1, UBE2L3, UBE2L6, UBE2N, UBE2O, UBL4A, UBQLN1, UBR3, UBR4, UBR5, UBR7, UCP2, UFSP2, UGCG, UHRF1, UIMC1, UNC119B, UNC13B, UNC50, UNC93B1, UPF2, UPF3A, UQCC5, URGCP, USO1, USP11, USP12, USP18, USP20, USP22, USP25, USP28, USP46, UTP11, UTP18, UTP3, VAMP5, VAV2, VCAM1, VCF1, VCPIP1, VEGFC, VEZT, VIRMA, VMA21, VMP1, VPS26A, VPS33B, VPS37A, VPS37C, VPS4B, VPS52, VSIG4, VSTM1, WARS1, WARS2, WASF2, WASHC1, WASL, WBP1, WBP4, WDFY2, WDR13, WDR18, WDR36, WDR41, WDR44, WDR47, WDR89, WEE1, WNK1, WRAP73, XAF1, XDH, XPO4, XPO5, XPO6, XRN2, YARS1, YBX3, YRDC, YTHDC2, YWHAG, YWHAH, YWHAQ, YWHAZ, ZBED5, ZBTB40, ZBTB9, ZC3HC1, ZDHHC14, ZDHHC17, ZDHHC18, ZDHHC3, ZDHHC5, ZFAND2A, ZFAND2B, ZFAND3, ZFYVE26, ZMIZ2, ZMPSTE24, ZMYND15, ZNF219, ZNF318, ZNF35, ZNF398, ZNF503, ZNF572, ZNF576, ZNF598, ZNF609, ZNF613, ZNF623, ZNF792, ZNFX1, ZNRF1, ZUP1
